Paper: PMC8861524
Gene lists read by software from the paper's tables and supplementary files (Rummagene). Names were converted to human gene symbols, whatever the organism studied; row order is not kept.

Column: Table2.XLSX-TABLE_S2-Table_S2_Differentially_analysis_between_luad_tissues_and_non-cancerous_tissues
Caption: Click here for additional data file
Genes (170): ADAMDEC1 ADAMTSL3 ADCY4 ADTRP ANKRD22 ANLN AOC1 APOL3 ARHGAP18 ARSL AURKA B3GALNT1 B3GNT3 BMP2 C2CD4A CA2 CCNB1 CDC20 CDCA7 CDCA8 CDH3 CEACAM5 CENPF CEP55 CHN1 CLDN2 CLDN3 COL10A1 COL11A1 CP CRABP2 CST1 CTHRC1 CTNNAL1 CXCL12 CXCL13 CXCL14 CYB561D2 CYP1A1 CYP24A1 DLGAP5 DNAH12 DNAH9 DNAJB4 DNAJC12 DOCK4 DTHD1 E2F8 EPHX3 ETV4 FDCSP FILIP1 FOXM1 FUT2 GALNT7 GCNT3 GFRA3 GINS1 GJB2 GPT2 GREM1 GRK5 GSTM5 HABP2 HGD HMGB3 HMMR HS6ST2 HSD17B6 ID2 IL17RA IL4I1 KDELR3 KIF20A KIF2C KIF4A KISS1R KLRF1 KRT80 LAD1 LEMD1 LGSN LRCH2 LRRN4CL LYPD1 LZTS1 MAP3K19 MAP7D2 MDK MELK MMP1 MMP11 MMP12 MMP7 MMP9 MRAP2 MS4A2 MYL7 MYOM2 NAA16 NAP1L5 NCAPH NEDD4L NEK2 NMU NQO1 NTRK2 NUDT4 NUF2 OCIAD2 ODAM PAEP PCP4 PGAP4 PIK3R3 PLA1A PLAGL1 PLEK2 PPM1M PRDM11 PRIMA1 PRSS12 PSCA PYCR1 RASSF9 RGS17 RGS2 RMI2 RRM2 RSPO3 S100A4 SACK1A SCG5 SGCE SGIP1 SGPP2 SIX1 SLC1A1 SLC39A8 SLC51B SMIM22 SMPDL3B SOBP SPAG4 SPINK1 SPP1 SSTR1 SULF1 TEKT3 TEX14 TLCD1 TMEM220 TMEM45B TMPRSS11E TMPRSS4 TMT1B TNFSF13 TOP2A TOX3 TPX2 UBE2C UBE2T UHRF1 VSIG1 VSNL1 WDR91 WFDC3 XKR6 ZNF423 ZWINT

Column: Table2.XLSX-TABLE_S3-Table_S3_Candidate_genes_of_diagnosis_model_identified_by_different_ML_algorithms
Caption: Click here for additional data file
Genes (36): B3GNT3 CLDN2 COL10A1 CP CRABP2 CXCL13 CYP24A1 DNAH12 ETV4 GALNT7 GFRA3 GPT2 GREM1 GRK5 HABP2 HS6ST2 IL17RA LGSN LRCH2 LRRN4CL MDK NQO1 PLA1A PLAGL1 PLEK2 PYCR1 SACK1A SLC39A8 SPAG4 SPP1 SSTR1 TEX14 TMEM220 TMPRSS4 TOX3 XKR6

Column: Table2.XLSX-TABLE_S3-Unnamed_3
Caption: Click here for additional data file
Genes (136): ADAMTSL3 ADCY4 ANKRD22 ANLN AOC1 APOL3 ARSL AURKA B3GNT3 C2CD4A CCNB1 CDC20 CDCA7 CDCA8 CDH3 CEACAM5 CENPF CEP55 CHN1 CLDN2 CLDN3 COL10A1 COL11A1 CP CRABP2 CST1 CTHRC1 CTNNAL1 CXCL12 CXCL13 CXCL14 CYP24A1 DLGAP5 DNAH12 DNAH9 DNAJB4 DNAJC12 DOCK4 E2F8 EPHX3 ETV4 FDCSP FILIP1 FOXM1 FUT2 GALNT7 GCNT3 GFRA3 GINS1 GJB2 GPT2 GRK5 GSTM5 HABP2 HGD HMGB3 HMMR HS6ST2 ID2 IL17RA KDELR3 KIF20A KIF2C KIF4A KLRF1 KRT80 LAD1 LEMD1 LGSN LRCH2 LRRN4CL LYPD1 LZTS1 MAP7D2 MDK MELK MMP11 MMP12 MMP7 MYL7 MYOM2 NAA16 NCAPH NEK2 NQO1 NTRK2 NUF2 OCIAD2 ODAM PAEP PGAP4 PLA1A PLAGL1 PLEK2 PPM1M PRDM11 PRIMA1 PYCR1 RGS17 RGS2 RMI2 RRM2 RSPO3 SACK1A SCG5 SGCE SGIP1 SGPP2 SIX1 SLC39A8 SLC51B SMIM22 SMPDL3B SOBP SPAG4 SPINK1 SPP1 SSTR1 TEKT3 TEX14 TLCD1 TMEM220 TMEM45B TMPRSS11E TMPRSS4 TMT1B TOP2A TOX3 TPX2 UBE2C UBE2T UHRF1 WFDC3 XKR6 ZNF423 ZWINT

Column: Table2.XLSX-TABLE_S3-Unnamed_6
Caption: Click here for additional data file
Genes (9): B3GNT3 GALNT7 GFRA3 GRK5 MDK PLEK2 SLC39A8 SPAG4 TMPRSS4

Column: Table2.XLSX-TABLE_S3-Unnamed_9
Caption: Click here for additional data file
Genes (26): ADAMTSL3 B3GNT3 CCNB1 CDCA8 COL10A1 DOCK4 ETV4 FUT2 GALNT7 GPT2 GRK5 HMGB3 KIF4A MMP11 NCAPH OCIAD2 PLEK2 PYCR1 SACK1A SLC39A8 SMPDL3B SPP1 SSTR1 TMPRSS11E TOP2A TOX3

Column: Table2.XLSX-TABLE_S5-Table_S5_Candidate_genes_of_subtype_predictor_model_identified_by_different_ML_algorithms
Caption: Click here for additional data file
Genes (37): ACKR1 AQP1 AQP4 ASCL1 C3 C7 CCL22 CHI3L2 CLDN3 CLU CTSE CYP4B1 DMBT1 FOS HOXC10 IL33 ITGB6 LRRK2 MAOB MMP28 MUC5AC MYBL2 NXPH4 PEBP4 PTGDS QPRT SBK1 SCGB1A1 SDCBP2 SFTPA1 SFTPC SLC6A14 SOX2 SYT7 TPSAB1 TUBB2B UBE2C

Column: Table2.XLSX-TABLE_S5-Unnamed_3
Caption: Click here for additional data file
Genes (63): AADAC ACKR1 ADH1B AGER AQP1 AQP4 ASCL1 C3 C7 CAV1 CCL18 CCL19 CCL22 CHI3L2 CIMIP1 CLDN18 CLDN3 CLU COL17A1 CPA3 CTSE CYP4B1 DMBT1 DUOX1 ELN FCN3 FDCSP FHL1 FOLR1 FOS FOXQ1 GFRA3 HES6 HLA-DRB5 HMGB3 IL33 ITGB6 KLF4 LARGE2 LRRK2 LTB LTF MAOB MEX3A MFAP4 MMP28 MUCL3 MYBL2 NXPH4 PEBP4 PRAME PTGDS SCGB1A1 SERPINA1 SFTPA1 SFTPC SFTPD SPATA18 TPSAB1 TPSB2 TSPAN7 TSPAN8 UBE2C

Column: Table2.XLSX-TABLE_S5-Unnamed_6
Caption: Click here for additional data file
Genes (79): AADAC ACKR1 ADH1B AGER ALDH3A1 AQP1 AQP4 ASCL1 C3 C7 CALCA CAV1 CCL18 CCL19 CHI3L2 CIMIP1 CLDN18 CLDN3 CLU COL17A1 CPA3 CSAG1 CST1 CTSE CXCL1 CYP4B1 DMBT1 ELN FCN3 FDCSP FGL1 FHL1 FOS FOXA1 FOXO6 FOXQ1 GFRA3 HES6 IL33 ITGB6 JCHAIN KRT6A LRRK2 LTB LYZ MAGEA6 MAOB MEX3A MFAP4 MMP28 MRC1 MS4A1 MUC5AC NXPH4 OLR1 PEBP4 PEG10 PRR36 PSCA PTGDS SBK1 SCGB1A1 SDCBP2 SERPINA1 SFTPA1 SFTPC SFTPD SIX2 SLC29A4 SLC6A14 SOX2 SST SYT7 TNNC2 TPSAB1 TPSB2 TSPAN7 TUBB2B UBE2C

Column: Table2.XLSX-TABLE_S5-Unnamed_9
Caption: Click here for additional data file
Genes (58): ACKR1 ADH1B AGER ALDH3A1 AQP1 AQP4 ASCL1 C3 C7 CALCA CAV1 CCL19 CCL22 CHI3L2 CIMIP1 CLDN18 CLDN3 CLU CTSE CYP4B1 DMBT1 ELN FDCSP FHL1 FOXQ1 HES6 HOXC10 IL33 KLF4 LARGE2 LRRK2 LTF LYZ MAOB MEX3A MFAP4 MMP28 MMP7 MUCL3 NXPH4 OLR1 PDZK1IP1 PEBP4 PRR36 PTGDS SAA1 SCGB1A1 SDCBP2 SERPINA1 SFTPA1 SFTPC SFTPD SIX2 SLC29A4 SPATA18 TPSAB1 TPSB2 UBE2C

Column: Table2.XLSX-TABLE_S6-Table_S6_Comparison_of_several_important_mutated_genes_between_C1_and_C2
Caption: Click here for additional data file
Genes (20): ALK BRAF CSMD3 EGFR FMN2 KCNB2 KRAS MET NELL1 NRG1 PIK3CA PROX1 PTPRB RET ROS1 RYR2 RYR3 SORCS1 TP53 TTN

Column: Table2.XLSX-TABLE_S11-Table_S11_CMap_analysis_input_file
Caption: Click here for additional data file
Genes (150): AKR1C2 AKR7A3 ANLN ASCL1 ASF1B ASPM AURKA AURKB B4GALNT4 BIRC5 BUB1 BUB1B CABYR CALCA CCNA2 CCNB1 CCNB2 CCNE1 CDC20 CDC45 CDC6 CDCA3 CDCA5 CDCA8 CDK1 CDKN3 CDT1 CENPA CENPF CENPW CEP55 CHEK1 CKAP2L CKS1B CKS2 CLDN6 CLGN COL11A1 CPS1 DEPDC1 DLGAP5 E2F1 ECT2 EGLN3 EIF4EBP1 ESPL1 EXO1 FADS2 FEN1 FGA FGB FGL1 FKBP10 FOXM1 GINS1 GINS2 GTSE1 H2AC25 H2AC8 HES6 HILPDA HJURP HMGA1 HMGB3 HMMR IQGAP3 KIF11 KIF18B KIF1A KIF20A KIF23 KIF2C KIF4A KIFC1 KLK12 KPNA2 MAD2L1 MAGEA3 MAGEA6 MCM10 MCM2 MCM4 MELK MEX3A MKI67 MLLT11 MTHFD2 MYBL2 NCAPG NCAPH NDC80 NEK2 NTS NUF2 NUSAP1 NXPH4 OIP5 ORC1 PAEP PBK PCLAF PCSK1 PFN2 PHGDH PIMREG PLK1 PLOD2 PRAME PRC1 PRR11 PSAT1 QPCT QPRT RAC3 RACGAP1 RAD51AP1 RAD54L RCOR2 RECQL4 RFC4 RPL39L RRM2 SACK1D SAPCD2 SKA1 SKA3 SLC16A14 SLC2A1 SLC6A8 SLC7A5 SOX2 SPAG5 SPC24 STC1 STMN1 TACC3 TK1 TOP2A TPX2 TRIP13 TROAP TTK TUBB2B TYMS UBE2C UBE2S UBE2T UCHL1 UCK2 ZWINT

Column: Table2.XLSX-TABLE_S11-Unnamed_1
Caption: Click here for additional data file
Genes (148): A2M ABCA3 ABI3BP ACKR1 ADGRF5 ADH1B AGER AGR3 ALOX15B ALPL AQP1 AQP3 AQP4 AQP5 ATP13A4 BPIFB1 C16orf89 C1orf116 C3 C4BPA C7 CACNA2D2 CAPN8 CAVIN2 CCL17 CCL18 CCL19 CD1A CD1C CD207 CD52 CD74 CEACAM6 CH25H CHI3L2 CHIT1 CHRDL1 CIMIP1 CLDN18 CLEC3B CLU CPA3 CRTAC1 CTSE CTSH CXCL14 CYBRD1 CYP4B1 DES DMBT1 DPP4 DUOX1 DUOXA1 DUSP1 EGR1 ELN FABP4 FCER1A FCGBP FCN3 FDCSP FHL1 FOLR1 FOLR2 FOS FOSB FOXQ1 GGTLC1 GKN2 HAS3 HBB HHLA2 HLA-DMA HLA-DOA HLA-DPA1 HLA-DPB1 HLA-DQA1 HLA-DQB1 HLA-DQB2 HLA-DRA HLA-DRB1 HLA-DRB5 HLF HOPX HPGD HSD17B6 IL33 INMT IRX2 ITGB6 JCHAIN LAMP3 LRRK2 LTF LYZ MAMDC2 MARCO MFAP4 MGP MMP28 MMP7 MRC1 MSLN MUC21 NAPSA NDNF NFIX NPC2 NRGN PEBP4 PGC PIGR PLA2G1B PPP1R1B PTGDS PTPN13 RNASE1 ROS1 RRAD S100B SCGB1A1 SCGB3A1 SCGB3A2 SCTR SELENBP1 SERPINA1 SERPIND1 SFTA2 SFTPA1 SFTPA2 SFTPB SFTPC SFTPD SLC22A3 SLC22A31 SLC26A9 SLC34A2 SLPI SPARCL1 SUSD2 TMEM37 TMPRSS2 TPPP3 TPSAB1 TPSB2 VEGFD VSIG2 WIF1
